Paper: PMC13740539
Source: Rummagene, which extracts columns of genes from supplementary tables. Genes are given as human symbols even where the study used another organism, and not in the table's order.

Column: jgo-17-5-296-supplementary.pdf-5-GAPDH
Genes (7): POU5F1, SOX2, MYC, CD44, ALDH1A1, LGR5, PROM1
